Paper: PMC10540777
Source: Rummagene, which extracts columns of genes from supplementary tables. Genes are given as human symbols even where the study used another organism, and not in the table's order.

Column: peerj-11-15886-s001.xlsx-Jump_Tests-Participant; peerj-11-15886-s001.xlsx-Incremental_Pull-u-Participants; peerj-11-15886-s001.xlsx-Nmax-Participant
Caption: Analysed data  Click here for additional data file
Genes (16): FAU, RPS13, RPS15, RPS16, RPS17, RPS18, RPS19, RPS20, RPS21, RPS23, RPS24, RPS25, RPS26, RPS27, RPS28, RPS29
